Paper: PMC9468855
Gene lists read by software from the paper's tables and supplementary files (Rummagene). Names were converted to human gene symbols, whatever the organism studied; row order is not kept.

Column: etm-24-04-11542.nxml--Gene
Caption: in at least three independent experiments. Primer sequences used for RT-qPCR are shown in **Table I**  Primer sequences for quantitative PCRβ-actinRRM2RUNX2OSXDLX5COL1A1OPNOCNβ-cateninAXIN2TCF7L2LEF1c-MycCyclin D1
Genes (10): AXIN2, BGLAP, COL1A1, DLX5, LEF1, MYC, RRM2, RUNX2, SPP1, TCF7L2
